Source: Rummagene, which extracts columns of genes from supplementary tables. Genes are given as human symbols even where the study used another organism, and not in the table's order.

Genes (45): GPC5, ANG, MPZL2, LAMA4, CTSA, ADAMTS9, TINAG, LAD1, VTN, SEMA3B, COL4A5, NPNT, ADAM10, SPOCK1, SDC1, EVA1A, SERPINF1, NTN4, LAMB3, LAMB2, ADAMTS10, FBLN1, SMOC1, ITGAV, ITGA7, ADAMTS13, CTSD, ADAMTS16, P3H1, COL9A3, SDC4, CSPG4, MEP1A, ADAM9, LOXL2, LAMC1, COL18A1, ADAMTS17, MEGF9, ECM1, DAG1, MATN2, SPON2, LOXL4, NTN1
Column: aging-16-205923-s002.pdf-0-Gene

Genes (20): ROBO1, TGFBI, BCAN, ACHE, PHF13, CD151, ITGA1, CTSB, COL2A1, ITGA2, TENM1, VWA1, USH2A, MMP1, ITGB5, ITGA5, COL9A2, GPC3, ADAM17, ROBO3
Column: aging-16-205923-s002.pdf-1-MMP17

Paper: PMC11210257
